Source: Rummagene, which extracts columns of genes from supplementary tables. Genes are given as human symbols even where the study used another organism, and not in the table's order.

Genes (13): BCL2, BIRC5, BCL2L13, BAG6, BBC3, NOXA1, BCL2L1, BMF, BNIP3L, BOK, DDIT3, BIRC6, MCL1
Column: 41419_2022_4868_MOESM11_ESM.xlsx-Sheet1-Unnamed_0; 41419_2022_4868_MOESM11_ESM.xlsx-Sheet1-Unnamed_1
Caption: inhibition decreases prosurvival gene expression while increasing prodeath gene expression (Fig. 1D, Supplementary Table **3**)  Supplemental Table 3

Genes (967): TMEM38A, EEF1AKMT4, ADAM32, GMPPB, IFNAR2, ATP2A1, HSPE1-MOB4, ENTPD7, CHD7, PGP, PUS7, TUB, SFMBT1, PRR4, TMEM41A, NIFK, TBC1D24, FERMT3, GEMIN7, GPATCH11, GCH1, ABHD3, INTS15, BAZ1A, FLVCR1, UBAP1L, NPIPB12, TMEM267, WFS1, LRRC32, FASTKD5, FMNL3, GAPVD1, POLR1G, SPTY2D1, TRIM9, LRRC8B, BPGM, NDUFAF4, ZNF81, XRCC3, GNPDA2, TMEM109, UCP3, SRRT, FAM53B, THUMPD2, ST8SIA5, ITGAE, AGO2, SIRAL1, ZNF124, FAM111B, TMEM70, FNDC3B, C8orf76, IDH3A, TSPAN12, HS6ST1, XRCC2, NPR2, AKR7L, LOC107987269, CHKA, ARID3C, ZC3H12B, KLHL42, JMJD6, RRP36, DOK6, WDR77, TFEB, MINAR1, MTCL2, GRM4, BRICD5, CCDC167, ZNF593, HILPDA, HLA-DOB, ATAD2B, HMGCS1, TEX15, FKBP5, DUSP14, ZNF682, TLR9, ZNF540, PRR5L, FLRT1, ICOSLG, EHD3, KLHL25, LYSMD2, ARHGAP31, HSPA14, SLC6A9, HSPA4L, SH3RF1, NUP42, FNIP2, SIX2, TUBB4B, CACNA1E, ELFN1, EPB41L4B, ZFYVE28, TIMM8B, GPRIN1, SLC46A1, ZNF668, TMEM138, CNTNAP3B, ATP6V0A2, CNOT12, DCAF13, ISG20L2, MMP23B, CNIH2, PPP1R3C, PRAG1, PANK1, EMC8, SGPP1, SAR1B, MRPL14, CRYBB2, MFSD2A, ZCCHC10, TFRC, NBPF20, HSPA1B, RRS1, CNKSR1, TSLIG1, OSBPL11, PILRA, LSM10, GINS1, HNRNPAB, MRPS12, SETMAR, USP2, SLC38A12, RPP38, ZBTB24, DUSP7, GRHL1, KLK14, TIFA, CHAC1, WDR62, ABHD13, ARHGAP8, NDUFC2-KCTD14, ALAS1, LAG3, FAM89A, MCM10, SLC25A22, UBE2J2, TNFAIP2, FARP2, RNASEH1, PHLPP2, SRSF2, CYBA, SHQ1, TMEM132B, FAM43B, MAK16, FAM124A, AEN, CHST10, PER3, LYPD6, TOR3A, AHCTF1, CAPN15, TMC4, CYCS, CALML4, UXS1, SLC22A5, TIMM21, GMNN, KAZN, TJP2, PTAFR, FSAF1, CACYBP, RAB5IF, C19orf47, EXOSC4, SLC25A19, TUBA8, TIGD4, NAF1, SRXN1, FADD, GLMN, SLCO4C1, ACAT2, RITA1, BDNF, DSEL, APEX2, ETS2, SPHK1, KCNQ4, RALGPS1, URB2, OTUD6B, ANKLE1, CCDC85C, UHRF1, NUP35, CABLES2, IPO13, ARID5A, PNPT1, SUSD6, POLD3, AQP1, ZNF267, DCAF4L1, CHSY1, TIMM8A, NIP7, AMMECR1, PMAIP1, UBE2QL1, NAA50, ATP10A, EFCAB8, PELO, CUZD1, THAP7, IFFO2, MAPK13, GPR3, CYP27B1, NDUFAF5, BRMS1, PPIF, PSMD12, MTCL1, IFFO1, GDF11, GPATCH4, RNF4, ATG16L1, SRA1, CTU2, ATG4A, CROT, ALDH1B1, TUBG1, NDOR1, LLPH, DEGS1, ENDOG, SRSF7, LIG4, CORO1A, DNAJB1, CCDC117, TMEM168, PTPN3, FOXO6, RGPD3, SIAH2, KLHL18, CTPS1, EIF5A2, NXT1, C11orf24, RANBP6, ABHD5, LARP4, EIF2B3, GPR180, NSDHL, RLIG1, MMD, ZNF835, ZNF180, MRPS26, MAP3K21, SFXN1, GPRC5B, TMEM169, TEX2, S1PR3, HCCS, MED12L, EED, LHX2, CCDC28B, PPP2R1B, MYBBP1A, EXTL3, TSLIG3A, VASH2, FOXC1, PINX1, PSAT1, FBXO42, KCNK7, AKAP5, RIMS4, TMEM64, TIGAR, MAT2A, MFAP3L, ZNF101, SLC19A2, POP7, STC2, MTERF3, FASTKD2, CCND3, H2AX, HSPA4, CDK5R1, DIXDC1, NKD2, CMC2, H3C7, SLC35B4, NPC1L1, FBXL18, CLIC2, CNOT9, AGAP6, STK17A, SOBP, NPIPB11, LINS1, STAMBPL1, TRMT10C, FKBP4, FIGNL1, CCNJ, HMOX2, ATAD3B, DUSP2, TAF1A, RUNDC1, SLC27A4, RRP1B, RTN4IP1, HSPA2, NOL6, EFHD2, KIF26B, CEP78, SUV39H2, ZMAT3, SOX7, SEMA7A, GPAM, NOCT, TPK1, CHCHD4, TMED7-TICAM2, NIBAN1, TYW2, SLC39A8, CEBPD, SYT17, TRAF3, THAP12, PRADC1, CITED1, TP53RK, SNRNP40, SOCS4, SLC31A1, ABHD6, STXBP4, ZDHHC14, TCAP, ZFP91, SPSB4, PDSS1, MUSTN1, ARHGAP9, RPF2, HSPA8, PREB, SCO2, TAF13, EHD4, LRRC20, BEND6, DCUN1D3, ADARB1, PPP1R15B, STXBP5, MARCHF3, G3BP2, ZNF200, OBI1, OAZ3, SLC25A53, PRDM16, GNB3, SLC1A3, YRDC, FZD8, PITPNM2, AP5B1, DCTPP1, MANF, SMCO4, GRIN2C, TUBD1, PMF1-BGLAP, CISH, TIMM17A, CHST3, MUC12, YOD1, SH3BGRL2, MYBL1, DEPDC7, HEATR3, PINLYP, IL6R, LIME1, CHUK, NOL11, GREB1L, PARP8, RPUSD1, LRRC4, CSRNP1, RBM14, ITPKA, HK2, AUNIP, ASB6, CNKSR3, PLEKHD1, BAG5, NACC2, NXPH3, ZNF35, L3MBTL2, RFXAP, SLC7A6, TMED8, SCUBE2, EFCAB5, ESRRB, TRNT1, ASAP2, SMIM13, SLC25A32, IWS1, DDI2, LRRC39, LRATD2, WNK4, NECTIN1, CCDC62, CTRL, GRK3, SPACDR, PNN, QRICH2, NOP16, STRIP2, SIRT4, ACTR3B, ZNF286A, GCNT4, INAFM2, PHLDA2, PRPF38B, SFN, TMEM33, KRT10, RADX, STOX1, B3GNT9, ZNF281, SERPINB9, TPST1, SFXN5, DCUN1D2, TUBE1, PSMG3, PMS1, FBXO45, CEMIP2, AXIN2, RAB23, ATF7IP2, IPPK, CYP2E1, MYLK2, TNFRSF21, EAF2, MVB12B, GATA2, ATAD5, USP38, ZNF107, SRP19, TMEM167A, SLC39A3, GJC1, UNC5B, PLA2G3, PRRG4, HDIP1, ZC3HAV1L, ATP6V1B1, SPINDOC, PSTPIP2, KTI12, HES6, JAKMIP1, WDR53, RABIF, MRTO4, NAPRT, RIBC2, CDC6, EXOSC3, S1PR5, MYRFL, FANCM, AIRIM, KBTBD8, TRMU, ZHX1, E2F4, SLC7A5, SCFD2, MISO1, FHDC1, FDXACB1, SRPRB, PDE3B, GSDMB, SKP2, KCNK5, IDI1, HSPH1, LRIT3, SLC16A10, FOXD4L5, STIMATE, TDG, CDC25A, CHD1, TANGO6, HAT1, GEMIN6, C11orf98, PTRH2, POMGNT2, CHRNA10, POLE2, TMEM81, INA, LRFN1, TASOR2, ICMT, LUZP1, ZNF649, CHAC2, MROH6, NEFM, FOXD4L6, CKS2, SESN2, C2CD2, FZD9, ZNF121, ARL4A, ZNF584, CDR2, USP45, ERVMER34-1, ZFP69, LSMEM1, ABCD2, FUT5, CHST2, TOMM5, POGLUT2, PNP, NFKBIE, PLAGL2, SLC25A25, MED27, DPH2, LYAR, RABEPK, RAB9B, IL20RB, FHOD1, ZNF576, NSUN2, SHLD2, CSF1, TSSC4, LTV1, SLC35G1, MON1A, SLC45A3, RILPL1, GPRASP3, TIMM22, PRMT2IP, SPATA2, HPX, LRR1, PTGDR2, ZNF804A, DDIT4, RASSF2, SAP25, TMEM63C, SGO2, CLSPN, LRP8, SEC24D, TMEM177, NKAIN1, TGM1, YAE1, LGI2, ZFP69B, GUCA1B, ANGPTL4, LETM1, NAA16, NUFIP1, SLC41A1, LRRC59, NUP58, SOX30, ADORA2A, PPAN, VLDLR, ALPK3, TOR4A, RHBDL1, RPAP2, SLC9A1, ELMO3, EEPD1, JDP2, SDHAF2, EXOSC2, SPRTN, GEMIN4, POLR3G, CCND1, TMEM201, AOC3, UQCC4, ISOC1, SIMC1, GATAD2A, PUS1, GNB1L, FAM135A, ZUP1, SGCG, PDE12, DIMT1, MTF2, CARD9, MPV17L2, LINGO1, CNTF, MRS2, BEND3, PLS1, CHRNA5, DEXI, LEAP2, PAK1IP1, POGLUT1, RAI14, RAB43, NME1-NME2, PER2, CDC26, PLAC8L1, DYNLL1, PFDN2, CAMK4, ANKRD52, NOP58, DNTTIP2, GRWD1, NFYA, PDE4A, PSME3, AMIGO3, UBASH3B, UBE2G2, AKIRIN1, GRPEL1, TFAP2E, CCDC137, RSPH10B, GPR156, STIP1, SLC7A11, FOXD4L1, MIX23, PDE7A, C14orf39, UTP15, OVGP1, NOP56, ADGRL2, UHMK1, C2, FABP5, KIAA0232, TRMT6, FASTKD3, RASL10B, MRPL17, LOC102724159, PACC1, SESTD1, YTHDF1, VRK1, ZNF684, MAP6D1, SCLY, MIEF1, KPNA2, TCF7, NEB, ARL6, CCDC126, FAM81A, ZHX1-C8orf76, KPNA1, CLP1, NAA15, BORCS8-MEF2B, ADORA1, AHDC1, FGFR3, INTS6L, FGD6, BTG3, MEF2B, MSANTD2, MARS2, BICDL1, CIAPIN1, UTP11, MPHOSPH6, EEF1E1, SHB, MRM2, PTGES, SLC26A6, GFOD1, MYO5C, TAFA5, GINS3, XBP1, EIF1AD, SLF1, RELT, TTLL11, PDXP, SF3B4, CDC42EP1, AOC2, HUS1B, NKD1, POLR3K, TMEM11, SCO1, ARPC5L, TSEN2, LRTM3, CCDC146, SLC25A33, NRF1, NKIRAS1, MTRFR, RFK, IRF4, FAM107B, FEN1, GPT2, ZNF280B, DPH3, POP1, CCDC138, FAM222A, TMEM9B, TEX30, DBF4, MAP3K9, SLC39A14, DDX3X, ZNF800, DCUN1D5, GTPBP4, USF1, BRIX1, AMD1, CFAP298-TCP10L, GJC2, CYP27A1, ZSCAN5A, CUTC, NANP, NRTN, LHFPL2, PNO1, DDIAS, MRPS17, ZHX3, YARS1, ANKRD61, ELOVL3, SMAP2, DUSP5, RGS3, NHLH1, ZC3HAV1, KCNJ4, SLC5A6, ARHGEF26, CENPX, GNRH2, MTSS1, KNOP1, ADM5, SCARF1, NAPEPLD, ALG6, BATF3, PRMT6, PMM2, UBA7, MTRR, KCTD15, ZNF215, CBLN1, SDF2L1, MST1R, NETO2, GJA1, CEBPG, MYPOP, WDCP, ATG101, DNAJA1, TRIM26, FTSJ3, KCNJ12, KIAA0930, MAGEE1, SLC45A4, KCNAB3, GPX1, PYGO1, POLR1F, KIAA0513, TRAPPC14, CUL3, RRP15, EIF2S1, LARP6, DDHD1, PPM1F, SLCO4A1, GPR63, INAVA, MUC20, ALG14, CRYBG2, POLR1C, CIP2A, MRPL36, DDN, CCDC69, FLAD1, CCNE1, GPR75, UBE2T, CCSAP, FKBP14, PRPF4, RAD54B, TAS2R5, GTF2A2, RAB27A, PTS, MRPL50, SAXO2, SLC25A44, ABCC2, CILP2, POLH, PPARGC1B, KCNB1, CCDC86, CMTM1, RCAN1, DFFB, DICER1, SENP5, DDX24, DGKE, ABCE1, MYCBP, TMEM120B, TXNDC9, TEF, PLIN4, CDKL1, SDC1, FAM78A, FANCB, WWC1, NOL4L, PGAM5, HSPA1A, TRMT61B, ZNF878, SERP1, ESCO2, MYH3, PIK3R3, WDR3, NOP2, WDR4, SMIM11, MAP2K3, UMPS, ASNS, ZNF583, GCHFR, PFKFB4, MCM8, E2F2, AP1S3, PHF5A, PUSL1, CHORDC1, UTP20, ABCF2, CCNE2, FGF17, UTP3, SLC15A2, PYROXD2
Column: 41419_2022_4868_MOESM10_ESM.xlsx-JRub071119_LogQuant-ANOVAs_dump-Supplemental_Table_2_Genes_that_met_criteria_to_be_included_in_over-representative_pathways_analysis
Caption: We performed RNASeq 4 h after TAK-**2**  Supplemental Table 2

Paper: PMC9050713
